Paper: PMC4364725
Gene lists read by software from the paper's tables and supplementary files (Rummagene). Names were converted to human gene symbols, whatever the organism studied; row order is not kept.

Column: pone.0120463.s005.xlsx-Table_S4_PB_paired_ttest-Unnamed_11
Caption: CLL/lymphoma 6, HDAC4 (histone deacetylase 4) and HDAC7A (histone deacetylase 7A) (S3 Table and **S4 Table**)  Protein binding analysis among the targets listed in S2 Table.Analysis was performed with the Gene Annotation Tool to Help Explain Relationships GATHER, http://gather.genome.duke.edu/, accessed 05/06/2014 [27].(XLSX)  Click here for additional data file
Genes (59): ZBTB16 FLYWCH1 HLA-DQA1 CCN2 PARD6G NQO2 CCL5 PRKAR2B CPLX1 RICTOR KIRREL3 IFIT2 IL5RA C8B APBA1 CCK OSBP2 LRPAP1 SCNN1G PGK1 RREB1 B2M MYLK ZHX2 DVL1 DNMT3A LGALS3BP BRD4 ODF1 PPARD HLA-DRA SHANK2 CBLC PLEKHA1 TCAP PLXNB1 MLF1 RBM19 BRD2 CDH1 CACNA1E PAICS AXIN1 EIF4ENIF1 GCK BCOR PCNT LYN DLG4 VEGFC RASA3 TNFSF8 BRF1 CRK CDK5R2 PTPRN2 YWHAE PRL GUCA2B

Column: pone.0120463.s009.xlsx-Table_S8_overlap_genes-Common_elements_in_Table_S2_and_Table_S5
Caption: identified with the unadjusted paired t-test and the individualised approach revealed 23 overlapping genes (**S8 Table**)  List of genes overlapping between both approaches (overlap S2 Table and S5 Table).(XLSX)  Click here for additional data file
Genes (23): BCOR ZNF704 CROCC HFE ZBTB16 AXIN1 MROH6 ACOT7 DNMT3A FGFR1OP2 HTT MYT1L ARID5B MAN1C1 LDLRAP1 PRDM16 SLC39A11 RASA3 PARD6G TRAPPC9 SLC9D1 PTPRN2 EP400

Column: pone.0120463.s006.xlsx-Table_S5_delta_avg_beta-UCSC_REFGENE_NAME
Caption: in regulatory regions in the lymphoblastoid cell line GM12878 given in S2 Table and **S5 Table**  List of targets obtained by using a cutoff of 3/24 paired samples showing an absolute delta beta between stimulated and baseline avg.beta value of at least 0.1 among the rhGH short-term study cohort.Delta beta values for each sample pair as well as classifiers (“1” for delta beta values >0.1, “0” for delta beta values between 0.1 and -0.1 and “-1” for delta beta values <-0.1) are given.(XLSX)  Click here for additional data file
Genes (778): P2RX7 PRR12 PHF20 UBE2O FZD5 ARMC1 PGGHG GET4 ZMIZ1 HUNK MTCL1 ADCY9 HCN2 CAPN5 TRMT6 ACAP2 SPPL3 RNASEH2C MYPN MGMT MINPP1 TSHZ1 AMZ1 NRF1 WIPF1 ZCCHC14 CDKAL1 PAFAH1B1 SMCO1 BRSK2 SH3BGRL2 KLHL21 GUCY1A2 PKDCC RGCC DIP2C COL16A1 TTF2 TSPAN32 ATP9B C2orf42 HERPUD2 CD300LB EPX ANKRD45 PDGFRB PPM1L RAB7A NOL4L SHF ARSG METRNL CDC50B SIPA1L2 AHRR VCX3A GRPR CEBPE NOTCH4 PPP3R1 MVD CLYBL SLX9 CD1C MYOM2 NADK LRIG1 SYNGAP1 RIF1 TUT7 CCDC70 PYM1 UCK2 CAPN15 CDC5L WDR45B PLEKHO2 JAK2 INPP5A SNCAIP TBL1XR1 MACF1 JARID2 SEC22A SENP2 NLGN1 CTSZ RIPK2 CBR4 PNO1 LCORL C6orf132 NACC1 BCAT1 SURF6 PDE6A SLC7A13 EP400 ABCA4 FOXN3 TBKBP1 RAI1 BLTP3A NEURL1B D2HGDH NMUR1 IGDCC3 F10 ZNF714 APOBEC2 VWC2 PIGT CNR2 ARPC1A RAD54L2 DGKQ EIPR1 TRPC3 GPSM3 WHAMM KCND1 RANBP9 MYBPHL CACNA2D4 PTPN4 SND1 C1orf21 MGME1 EOGT SPATA21 COX10 TEX29 RHEB TBC1D10C NTM HPS3 TRIM44 TTC38 PLXND1 KHDRBS3 ZNF627 USP35 HTT SELENBP1 CCDC88C RSF1 KSR2 LRRC74A SLC15A4 CCDC92 TAT CHMP7 XYLT2 POU2F1 STPG1 ANKRD11 PDCD11 RNF11 MAML3 FASLG FNDC1 NCLN VTI1A RFX1 BHLHE40 ZNF251 RASA3 MIDN NFIX BAIAP2L1 DNAAF5 NOD2 RAB27A IQGAP2 IL16 TCERG1L ICMT PER3 UQCC4 IL33R KATNB1 RNASEL IL18RAP CCL13 NUP153 MDGA1 STK32C VIPR2 TNXB TMEM220 XXYLT1 EFHD2 ASCC3 TKFC PDE4D CAMSAP1 SATB2 RNF150 KSR1 SLC9D1 CD81 CYP7A1 TMEM168 KIAA1586 ZNF560 PLCG2 DRC10 SLAIN2 TG GZMB DORIP1 TEKT5 FUT4 MAN1C1 LMAN1L ATL3 PIK3CG PPP1R3E GALNT9 RNF213 NADSYN1 SMYD1 MGAT5 LPCAT1 CBR3 CD160 SLC34A1 TDRD7 ARMH1 PRDM6 GABRD MED16 ST3GAL2 ZFYVE28 VEGFD MEX3C PCNX1 MYORG ARHGAP15 CAMTA1 DLGAP1 MOB3A DMXL2 RIPK1 CHST11 MOSMO CSRNP3 FCRL3 SGMS1 SLC12A9 SOS1 IZUMO2 SAV1 PTGDR AXIN2 PRAM1 SCT CCDC116 HSPB6 SRRM3 ARHGEF10 SPTB FAM53A ENTPD5 DNAJC5 PGM1 GPATCH1 NDUFS6 DEFB129 KLHDC7B MCF2L2 FOXK1 PLCH1 ERC2 SLC45A4 QTGAL LMTK1 FRRS1 WNK1 DLK1 SH2D1B B3GNT3 MED21 TSPAN18 RPS6KA2 ARID5B MIF FGR SERPINE3 PARP8 ATF7IP PLCD3 OXNAD1 SAMD7 FCGR1A ABCA9 STK17A AHNAK ZNF800 GRK5 UIMC1 TENT5A AFF1 TNRC6A MORC2 AGBL2 GIMAP7 AGBL4 PNPLA2 EXOC2 ATP4B FAM20C SERPINB9 QRICH2 PACC1 TBCA POLH TNF SBNO2 SLC4A11 SMG8 FBRSL1 SLC25A2 CHN2 CSTA CHRM3 SHANK1 NUDCD3 MYO7B GFOD1 CCL18 CELF2 ATG5 APPL2 STK24 SLITRK4 FSD1 LYZL2 PLPBP SIDT1 TRPM4 MRPS5 SHOC2 HEXD KDM4A RHOH XPO6 ZNF536 NRBF2 TPRA1 WDFY2 CNP TAOK3 USF3 GNB5 COL26A1 FAM53B RAB40AL MYT1L SIRT4 ILF2 ZFP36L1 POTEF STK3 PRKCA TRIM26 EFCAB9 CPOX PLCB2 CLEC2L ZNF425 CLMP DOCK10 ASCL2 CLTC PELI2 VGLL1 RAPGEF2 GJB2 E2F3 ELF2 PDE3B EPHB1 S100A10 MANBA OR8U8 PITRM1 LIMD1 HLA-DPB1 ZNF500 KCTD10 GZMH ODAD2 LRP1 MNAT1 IFNG PCGF2 XCL1 CXXC5 SLAMF7 PKD1L1 SETD3 EMD OSBPL10 PPP1R10 SORCS2 OR5I1 FAP TEX2 CST9L GAL3ST4 GABRB1 PTCHD4 DTX1 THNSL2 GSAP GRHL1 PTCD3 MBD4 EOMES GNG7 NEIL3 NLK CBL CHD7 UBR5 ASCC1 CUX2 SLC16A4 TUBGCP6 ZNF517 CHST12 STK38L TMX4 FHAD1 KRT17 CPLANE1 IL5 PDZK1 SKI TNKS2 PTGFRN CA5A FSIP1 WDFY1 SMARCC1 NUCKS1 ARFGEF1 PIK3C2A RPL39L TFDP3 SLC51A TBCD WIPI1 VMP1 ZFYVE21 KCNK3 GALNS FAM178B CA6 RLF RTL4 NKG7 SALL4 PIEZO2 TMEM86A OR52M1 FER1L5 PTCD2 SFXN5 CIAO1 CCDC186 SLC10A1 SIN3B TUBGCP3 ETS1 IL2RG EFCAB13 TGFBR3 CTNNA1 KDM4B NOTCH1 ITFG1 LRP1B TMEM190 LOC728743 DEAF1 RNF144B TAMALIN HERC2 IGF2BP3 MAGEL2 CELSR1 ITGAE VTCN1 EIF3G CROCC TTC9 SFT2D1 PUM2 CBX5 SLPI SLC6A1 ZNF783 SH3RF3 CTSS ZNF704 KCTD2 LRP5 LSP1 HOXA11 MRTFB MAGI2 PSG9 DENND3 FGFR1OP2 CFAP92 SRBD1 HDDC2 CDH9 TRRAP MAST3 GNA12 TBC1D10A C7 ZBTB12 IGFBP1 SAMD8 MTHFD1 MIPEP RBFOX3 MYO1H TRIM35 RPA3 POM121 TSPAN5 ACAT1 RNASEH1 PPFIBP2 CCDC57 BAHCC1 PTPRR NHERF1 PITPNB ADAM17 RASA2 DTHD1 OIT3 USP13 C6orf89 SPIB NPR3 PDIA6 EXT1 WRAP73 CLDND2 ACTN4 PANK4 SLC6A19 AGTPBP1 CLIC1 SLC6A18 CCDC138 YTHDF3 HFE FOXK2 WASHC2A MACC1 CHMP4B ATP10A LIME1 NRROS C2CD2L PTPRG HYAL2 SLC71A1 KCMF1 GRAP2 ARHGAP31 CPQ FAT2 MROH6 SPIDR MICU2 SDC2 BET1 PTPN9 HSD17B4 HDAC4 JAZF1 GMDS XCL2 HEXA LDLRAP1 PRKD3 CLEC4F TAF4 ADAP1 CD2 NUP160 IRS2 EXOC4 TAF4B ARID3B HLCS FAM107B C19orf38 NCAPG2 GPR37 MACROD2 CCZ1B UVSSA RAB11FIP2 BCL9 TMEM243 CHSY1 KIF1B SLC6A16 LRWD1 OPN5 C1orf174 KATNAL2 UBR2 EXOC3L4 ARL9 CCDC40 PXDN CDC14C RORA RPN1 BCL6B TCIM ATP8B4 RIN3 RAB43 HSPA4 TRIP4 CYTIP HLA-E SDHAF3 FLRT2 ANKRD28 LIG1 TNFSF18 PCBD2 EHD2 PLCH2 SPPL2A PADI2 CYP2C19 BTD STARD7 SELE SLC25A37 EPC2 CAPN7 PBX1 MED14 APBB1IP SMARCE1 MAP3K14 ERRFI1 RPA2 PARD6G UNC5B CERS6 VPS37B CCDC12 NFIL3 N4BP1 MED1 TEKTL1 ANKFY1 WASHC3 CDKL2 ZC3H3 ZNRF2 SNX29 HLA-B SLC12A8 TBC1D4 MORN3 SAMD3 PCIF1 SPATA2L GLP2R KIF21B GATAD1 RAB40A DYRK4 ADORA2B CGA EIF4A2 AKR1C4 KBTBD11 TSFM CPNE2 PRPSAP2 SLIT3 FANK1 TMEM184B HIVEP1 LYPLA1 ALX4 MEFV SLC44A2 KLHL8 TSLIG2 GRAMD1B PITPNM2 PLD6 CST7 CSF2 SRGAP1 PAPOLA FANCC CKAP4 BBOX1 BICRA KANSL1 PCMTD1 C1GALT1 CNNM4 MAML2 CSGALNACT2 LHFPL4 YWHAG PRKCH EIF2S3 INPP5F PCGF3 LAMTOR5 C5AR2 SEMA4B ARID2 ATAT1 SUPT7L ITPR2 ANKRD22 TRPA1 LPIN1 MDGA2 UNC13C MLLT1 LMF1 HTRA1 FAM171A2 GPC5 C4BPA SAMD12 SLFN12L GTPBP4 UBB GALNT2 TSC22D1 CATSPERG CDYL VAX2 IGF1R CPN1 ANKRD34C TBX21 EMP2 CDC42BPB SLC35F3 A2ML1 PLEKHA8 WDR20 TRIM27 ARL3 SOX5 ZFR2 BRCA2 SLC22A11 TOLLIP LARP4B ETV6 COL23A1

Column: pone.0120463.s011.xlsx-Table_S10_PB_overlap-Unnamed_11
Caption: as well as protein binding to “BCL6” and “HDAC1, HDAC4, HDAC6” (S9 Table and **S10 Table**)  Protein binding analysis among the targets listed in S8 Table.Analysis was performed with the Gene Annotation Tool to Help Explain Relationships GATHER, http://gather.genome.duke.edu/, accessed 05/06/2014 [27].(XLSX)  Click here for additional data file
Genes (8): BCOR ZBTB16 PARD6G AXIN1 PTPRN2 MAN1C1 DNMT3A RASA3

Column: pone.0120463.s003.xlsx-Table_S2_paired_ttest-UCSC_REFGENE_NAME
Caption: methylated CpG loci in regulatory regions in the lymphoblastoid cell line GM12878 given in **S2 Table**  Lists of targets identified as differentially methylated among the rhGH short-term study cohort by paired t-test.(XLSX)  Click here for additional data file
Genes (93): BRF1 TMEM254 ZNF311 RPRD2 LDLRAP1 EP400 CDK5R2 OSBP2 NSUN2 ARID5B PI16 NOC4L RFX7 PARD6G IRGQ WDR88 CROCC CCK TCAP HSPA12A CHST2 GUCA2B CLPSL1 AK7 VAT1L HLA-DRA PDZRN3 NKX2-8 DVL1 PGK1 ZNF599 COL24A1 YPEL1 MROH6 EXOC6B HTT CCM2L TBC1D21 ADARB2 RASGEF1B ZNF28 RICTOR IFIT2 TRABD2A PRKAR2B PCNX2 SYNDIG1L DOCK6 MTCH1 MAN1C1 RASA3 ZNF704 CDH1 DENND5A PBRM1 PLEKHA7 LRIT1 ELFN2 ARMC3 CCL5 TSBP1 LCE2D WDFY4 PLEKHA1 PCNT GP9 HFE SPNS2 TRABD HLA-DQA1 CPLX1 VEGFC ATP6V0A2 KLHL26 APBA1 MYT1L SCNN1G ZHX2 MED26 LRPAP1 PRSS55 CACNA1E SLC9D1 EIF1 MARK1 KCNC3 GPC6 MMP19 ARNT2 ODF1 ETV5 SHANK2 C8B
